Source: Rummagene, which extracts columns of genes from supplementary tables. Genes are given as human symbols even where the study used another organism, and not in the table's order.

Genes (6): GSTM1, GSTT1, LCE3C, OR51A2, UGT2B17, UGT2B28
Column: v1.xml-Table_2-Gene

Paper: PMC2804745
